Gene lists read by software from the paper's tables and supplementary files (Rummagene). Names were converted to human gene symbols, whatever the organism studied; row order is not kept.

Genes (43): ACYP2 APOF CCDC80 CD48 COL6A3 CTSZ CXCL9 DEFA5 DNAJB9 DSC2 EFEMP1 FLRT2 GDF15 GM2A HLA-G IGFBP2 IL15RA IL18BP INHBA ITIH3 KLK11 MASP1 MATN2 MMP12 NBL1 NELL2 PARVA PI3 PPIC PRSS22 RNASE4 RSPO1 SLIT2 SMOC1 TFF3 THBS2 TNFRSF11B TNFRSF1B TREM2 TWSG1 VEGFA VWC2 WFDC2
Column: 11357_2023_Article_740.nxml--Gene_symbol; 11357_2023_740_MOESM1_ESM.docx-1-Gene_symbol
Caption: with “non-stressed subjects.” To investigate the effect of FOXO3-associated resilience proteins, we compared FOXO3 rs**1**  Effect of FOXO3 genotype (TG/GG vs TT) on risk of mortality for aging-related proteinsNELL21.00E–01GDF152.80E–01MATN21.30E–01PPIC2.10E–01EFEMP12.20E–01DNAJB92.40E–01WFDC23.10E–01DEFA5CD482.50E–01RSPO1ITIH3APOF3.30E–01TREM22.60E–01FLRT2TWSG13.50E–01MASP13.00E–01TNFRSF11BKLK11VWC22.70E–01THBS25.40E–01SMOC1RNASE41.90E–01NBL13.40E–01SLIT2INHBACXCL94.80E–01IL15RA3.70E–01MMP124.20E–01PI34.00E–01PRSS224.30E–01COL6A3HLA-G4.50E–01ACYP24.60E–01GM2ACTSZIGFBP24.10E–01IL18BPTFF35.60E–01TNFRSF1B5.70E–01DSC2CCDC80PARVA4.40E–01VEGFA

Genes (35): APOF CD48 COL6A3 CXCL9 DEFA5 DNAJB9 EFEMP1 FLRT2 GDF15 HLA-G IL15RA INHBA ITIH3 KLK11 MASP1 MATN2 MMP12 NBL1 NELL2 PI3 PPIC PRSS22 RAD23B RNASE4 RSPO1 SLIT2 SMOC1 TFF3 THBS2 TNFRSF11B TNFRSF1B TREM2 TWSG1 VWC2 WFDC2
Column: 11357_2023_740_MOESM1_ESM.docx-2-Gene_symbol
Caption: disequilibrium with rs12212067 and their predicted effect on transcription factor binding appear in Fig. **S1**  (DOCX 439 kb)

Genes (19): CCDC80 CXCL9 EFEMP1 FLRT2 GDF15 IGFBP2 IL15RA INHBA MMP12 NBL1 PRSS22 SMOC1 TFF3 THBS2 TNFRSF11B TNFRSF1B VEGFA VWC2 WFDC2
Column: 11357_2023_740_MOESM1_ESM.docx-3-Unnamed_0
Caption: disequilibrium with rs12212067 and their predicted effect on transcription factor binding appear in Fig. **S1**  (DOCX 439 kb)

Paper: PMC10651822
